Source: Rummagene, which extracts columns of genes from supplementary tables. Genes are given as human symbols even where the study used another organism, and not in the table's order.

Genes (44): AGTR1 AKT3 ANGPTL2 BMPR2 BPHL CCN1 CCN2 CLEC11A CMTM3 CRIM1 DES EDNRA ELN ENG ESM1 GNAI1 GREM1 GRP HDGFL3 IL1R1 INHBB LTBP3 NOX4 NPR3 NR2F1 NRP1 NRP2 OSMR OXTR PDGFC PDGFRB PTGER3 RBP1 SDC2 SEMA4C SHC4 SLIT2 STC2 TGFB2 TGFB3 THBS1 TKFC TNC TPM2
Column: JIR2021-5554342.nxml--Gene_list
Caption: genes were identified in the three independent cohorts (GSE62254, GSE15459, and GSE26901) (Figure 1(a), **Table 1**  The 45 intersection prognosis-related genes identified by univariate Cox regression analysis in the training cohortAGTR1AKT3ANGPTL2BMPR2BPHLCLEC11ACMTM3CRIM1CTGFCYR61DAKDESEDNRAELNENGESM1GNAI1GREM1GRPHDGFRP3IL1R1INHBBLTBP3NOVNOX4NPR3NR2F1NRP1NRP2OSMROXTRPDGFCPDGFRBPTGER3RBP1SDC2SEMA4CSHC4SLIT2STC2TGFB2TGFB3THBS1TNCTPM2

Paper: PMC8110424
